Gene lists read by software from the paper's tables and supplementary files (Rummagene). Names were converted to human gene symbols, whatever the organism studied; row order is not kept.

Genes (11): MT-CO1, GUCY2C, PCYT1A, MT-ND3, MT-ND4, MPG, TGM2, MT-CO2, MT-ND6, ATM, MT-ND2
Column: mmc2.pdf-0-Gene
Caption: Supplementary File 2Mitochondrial DNA mutations detected in individual colonic crypts from PolgA+/mut mice

Genes (11): MT-CYB, MT-ND1, TAT, MT-ATP6, MT-ND5, MT-ND2, ATM, MT-CO2, MT-CO1, MT-CO3, MT-ND4
Column: mmc2.pdf-1-Gene
Caption: Supplementary File 2Mitochondrial DNA mutations detected in individual colonic crypts from PolgA+/mut mice

Genes (15): TAT, MT-CYB, PCYT1A, AGA, QPCT, ATM, TSHZ1, MT-ATP6, MT-CO3, ITGA2B, MT-ND2, MT-ND5, GLYAT, MT-CO1, MT-ND4
Column: mmc2.pdf-2-Gene
Caption: Supplementary File 2Mitochondrial DNA mutations detected in individual colonic crypts from PolgA+/mut mice

Genes (10): FLVCR2, MT-ND3, MT-CO3, MT-ND5, MT-CO1, MT-ND6, MT-ATP6, MT-ATP8, MT-ND4, MT-CYB
Column: mmc2.pdf-3-Gene
Caption: Supplementary File 2Mitochondrial DNA mutations detected in individual colonic crypts from PolgA+/mut mice

Genes (11): MT-CO2, ITGA2B, SERPINA1, MT-CO3, MT-ND4L, QPCT, MT-ND6, TAT, MT-ND3, MT-CO1, MT-CYB
Column: mmc2.pdf-4-Gene
Caption: Supplementary File 2Mitochondrial DNA mutations detected in individual colonic crypts from PolgA+/mut mice

Genes (7): MT-CO1, MT-ND5, MT-ND4, MT-ND3, MT-CO3, MT-ND1, MT-CYB
Column: mmc2.pdf-5-Heteroplasmy_level
Caption: Supplementary File 2Mitochondrial DNA mutations detected in individual colonic crypts from PolgA+/mut mice

Genes (11): GLYAT, ATM, MT-CO1, MT-ND4, CAT, MT-ND1, MT-ATP6, MT-CYB, UGT8, MT-ATP8, MT-ND5
Column: mmc2.pdf-7-Gene
Caption: Supplementary File 2Mitochondrial DNA mutations detected in individual colonic crypts from PolgA+/mut mice

Genes (9): MT-CYB, MT-ATP6, MT-ND5, MT-ND1, MT-ND4, MT-CO1, MT-ND3, MT-ATP8, MT-CO3
Column: mmc2.pdf-8-Gene
Caption: Supplementary File 2Mitochondrial DNA mutations detected in individual colonic crypts from PolgA+/mut mice

Paper: PMC4141908
